Gene lists read by software from the paper's tables and supplementary files (Rummagene). Names were converted to human gene symbols, whatever the organism studied; row order is not kept.

Genes (9): MC4R, CELF1, ADCY3, MST1R, BDNF, FTO, TRPS1, TNRC6B, TFAP2B
Column: mmc3.xlsx-S2_ChronoBMI_Placo_Sum_Stat-Unnamed_2

Genes (24): IRX3, ACP2, PSMC3, MADD, RAPSN, CENPO, SLC39A13, MTCH2, TFAP2B, EFR3B, DNAJC27, NUP160, MYBPC3, LRP4, FAM180B, NCOA1, PTPRJ, NR1H3, PTRHD1, FTO, FNBP4, NDUFS3, C1QTNF4, ADCY3
Column: mmc6.xlsx-S5_QTL_of_Pleiotropy_Loci-Unnamed_2

Genes (7): RBFOX2, POLR2A, CHD2, GATAD2B, ZNF143, ZNF600, FOXP1
Column: mmc8.xlsx-S7_Human_TF_ChIPSeq-Unnamed_6

Paper: PMC12860998
